Gene lists read by software from the paper's tables and supplementary files (Rummagene). Names were converted to human gene symbols, whatever the organism studied; row order is not kept.

Genes (9): CMPK2, DDX60, EPSTI1, IFI44, IFI44L, IFIT1, IFITM1, MX1, PARP9
Column: 41390_2024_Article_3135.nxml-Table_1-Gene

Genes (27): CMPK2, DDX60, DHX58, EPSTI1, HELZ2, HERC5, IFI44, IFI44L, IFIH1, IFIT1, IFIT3, IFIT5, IFITM1, IRF7, ISG15, LGALS3BP, LY6E, MX1, PARP12, PARP14, PARP9, PLSCR1, RIGI, RSAD2, SP100, TCN1, USP18
Column: 41390_2024_Article_3135.nxml-Table_2-Gene

Genes (65): ADAR, AGAP3, ANGEL2, B2M, BST2, CACNA1A, CMPK2, CTDP1, CYFIP1, CYP1A1, DDX60, DHX58, EDIL3, EPSTI1, FKBP5, GGT1, GJA3, HDAC4, HELZ2, HERC5, IFI44, IFI44L, IFIH1, IFIT1, IFIT3, IFIT5, IFITM1, IRF7, ISG15, JARID2, LDLRAD4, LGALS3BP, LRFN1, LSP1, LY6E, MIER2, MX1, NCOA7, NLRC5, PARP11, PARP12, PARP14, PARP9, PCCA, PCDHB11, PCDHB7, PCDHGB1, PDE7A, PLSCR1, PXDC1, RABGAP1L, RIGI, RSAD2, SIRAL2, SLC7A2, SP100, SRGAP3, TLR3, TMED3, TNK2, URAD, USP18, VAC14, WWTR1, ZCCHC2
Column: 41390_2024_3135_MOESM4_ESM.xlsx-data_for_figure1D-gene

Genes (159): ABCA1, ADM, ANKRD22, ANXA3, ARG1, ASPRV1, AZU1, BATF2, BPI, C10orf105, CA4, CAMP, CASP5, CCR1, CD160, CD40LG, CEACAM1, CEACAM3, CEACAM6, CEACAM8, CLEC4D, CLEC4E, CMPK2, CRIP2, CTSG, CXCL10, DDIT3, DDX60, DDX60L, DEFA1, DEFA1B, DEFA3, DEFA4, DHX58, EIF2AK2, ELANE, EPSTI1, FBXO6, FCER1A, FCER2, FCGR1A, FFAR2, GALM, GBP1, GBP5, GPR183, GYPB, H1-0, H2AC19, H4C8, HBD, HBM, HELZ2, HERC5, HERC6, HES4, HLA-DRB5, HP, ID3, IFI16, IFI27, IFI35, IFI44, IFI44L, IFI6, IFIH1, IFIT1, IFIT2, IFIT3, IFIT5, IFITM1, IFITM3, IL18R1, IL1RN, IRF7, ISG15, KLHDC8B, KLRB1, KLRC3, KLRF1, LAMP3, LAP3, LCN2, LGALS3BP, LMNB1, LRRN3, LTF, LY6E, LY96, MCEMP1, MMP8, MMP9, MOV10, MPO, MT1A, MT2A, MX1, MX2, MYOM2, NCR3, NFIL3, NSG1, OAS1, OAS2, OAS3, OASL, OLFM4, OLR1, OTOF, PARP12, PARP14, PARP9, PGLYRP1, PID1, PLEKHA1, PLSCR1, RAP1GAP, REC8, RETN, RIGI, RNASE3, RNF213, RPL14, RPL7, RPS23, RSAD2, RTP4, S100P, SAMD9, SAMD9L, SCO2, SERPING1, SH2D1B, SHISA5, SIPA1L2, SLPI, SP100, SPATS2L, STAT1, TBC1D9, TCN1, TDRD7, TIMM10, TLR2, TMEM140, TMEM204, TNFAIP6, TNFSF10, TNFSF13B, TOR1B, TRABD2A, TRIM22, TRIM25, TYMP, TYMS, USP18, XAF1, ZBP1, ZNF91
Column: 41390_2024_3135_MOESM4_ESM.xlsx-data_for_figure2B-gene; 41390_2024_3135_MOESM4_ESM.xlsx-data_for_figure3F-ID; 41390_2024_3135_MOESM4_ESM.xlsx-data_for_table2-gene

Genes (33): ADAR, AGAP3, B2M, BST2, CACNA1A, CTDP1, CYFIP1, CYP1A1, FKBP5, GGT1, GJA3, HDAC4, JARID2, LDLRAD4, LRFN1, MIER2, NCOA7, NLRC5, PARP11, PCCA, PCDHB11, PCDHB7, PCDHGB1, PDE7A, PXDC1, RABGAP1L, SLC7A2, SRGAP3, TMED3, TNK2, URAD, VAC14, WWTR1
Column: 41390_2024_3135_MOESM4_ESM.xlsx-data_for_figure2C-Hypomethylated_genes; 41390_2024_3135_MOESM6_ESM.xlsx-Sheet1-Hypomethylated_genes

Genes (26): CMPK2, DDX60, DHX58, EPSTI1, HELZ2, HERC5, IFI44, IFI44L, IFIH1, IFIT1, IFIT3, IFIT5, IFITM1, IRF7, ISG15, LGALS3BP, LY6E, MX1, PARP12, PARP14, PARP9, PLSCR1, RIGI, RSAD2, SP100, USP18
Column: 41390_2024_3135_MOESM4_ESM.xlsx-data_for_figure2C-Overlapped_genes; 41390_2024_3135_MOESM4_ESM.xlsx-data_for_figure2D-hypomethylated_highly_expressed_genes; 41390_2024_3135_MOESM6_ESM.xlsx-Sheet1-Overlapped_genes; 41390_2024_3135_MOESM7_ESM.xlsx-GSE118144_dmp_probes-Gene

Genes (109): ABCA1, ADM, ANKRD22, ANXA3, ARG1, ASPRV1, AZU1, BATF2, BPI, C10orf105, CA4, CAMP, CASP5, CCR1, CEACAM1, CEACAM3, CEACAM6, CEACAM8, CLEC4D, CLEC4E, CTSG, CXCL10, DDIT3, DDX60L, DEFA1, DEFA1B, DEFA3, DEFA4, EIF2AK2, ELANE, FBXO6, FCGR1A, FFAR2, GALM, GBP1, GBP5, GYPB, H1-0, H2AC19, H4C8, HBD, HBM, HERC6, HES4, HLA-DRB5, HP, IFI16, IFI27, IFI35, IFI6, IFIT2, IFITM3, IL18R1, IL1RN, KLHDC8B, LAMP3, LAP3, LCN2, LMNB1, LTF, LY96, MCEMP1, MMP8, MMP9, MOV10, MPO, MT1A, MT2A, MX2, NFIL3, OAS1, OAS2, OAS3, OASL, OLFM4, OLR1, OTOF, PGLYRP1, RAP1GAP, REC8, RETN, RNASE3, RNF213, RTP4, S100P, SAMD9, SAMD9L, SCO2, SERPING1, SHISA5, SIPA1L2, SLPI, SPATS2L, STAT1, TCN1, TDRD7, TIMM10, TLR2, TMEM140, TNFAIP6, TNFSF10, TNFSF13B, TOR1B, TRIM22, TRIM25, TYMP, TYMS, XAF1, ZBP1
Column: 41390_2024_3135_MOESM4_ESM.xlsx-data_for_figure2C-Up-regulated_genes; 41390_2024_3135_MOESM6_ESM.xlsx-Sheet1-Up-regulated_genes

Genes (295): ABLIM1, ACTN2, ACTRT2, ADAR, ADCY5, ADGRB1, AGRN, AHI1, AHNAK, AHNAK2, AKR1D1, ALK, ALLC, ANKRD11, ANO2, ATP10A, ATP8A2, B2M, BCAM, BCL11A, BCLAF1, BDH1, BLNK, BST2, C1QTNF1, C1orf21, C2orf81, C4orf51, C8orf48, CAPN2, CAPN8, CARS1, CASZ1, CCDC60, CCDC7, CCSAP, CDH1, CDH18, CELF5, CHRNB4, CIMAP1B, CLDN1, CLDN14, CLMP, CLRN3, CMPK2, CNNM1, CNTNAP2, COL11A2, COL22A1, COLGALT2, CPNE4, CRHBP, CSDC2, CTDSP2, CUX1, CYRIA, CYYR1, DCDC2, DDX60, DHX58, DIXDC1, DMP1, DNAH6, DNAI1, DOC2B, DOK5, DPP10, DRC11, DSCAM, DST, EBF3, ECE1, EGR3, EHBP1L1, EIF2AK2, ELF2, ELP3, ENOX1, EPSTI1, ESRRG, EXOC3L2, FAIM2, FAM163A, FAT1, FBN1, FBXO39, FCHSD2, FFAR4, FGF1, FKBP5, FLNC, FNBP4, FOXJ3, FRMD4A, FSHR, GABRG3, GCSAML, GFRA1, GGT1, GLIS1, GNAI1, GPC5, GPHN, GPR183, GPR6, GSG1L, HELZ2, HEPACAM2, HERC5, HERC6, HSPA2, HSPB8, HTR1A, IER5, IFI44, IFI44L, IFIH1, IFIT1, IFIT3, IFIT5, IFITM1, IGF2BP2, IGSF21, INSYN2A, IQSEC3, IRAG1, IRF7, IRF8, IRF9, ISG15, ITGA11, ITGA2, ITGA6, ITGBL1, KCNE1, KCNMB2, KCNT2, KHDRBS3, KIAA1549, KIT, KLK2, KRTAP5-10, LAMA2, LGALS3BP, LIMCH1, LMX1A, LRCH1, LRRC23, LY6E, MACF1, MAPK10, MAPK4, MAPT, MARF1, MB21D2, MICAL2, MIER2, MITF, MLPH, MOG, MTRR, MX1, MYF5, MYLK, MYO15B, MYO16, MYO3B, MYRIP, NAPA, NAV2, NCR1, NEURL1, NFATC1, NLRC5, NME7, NMNAT2, NOS1AP, NPS, NPY4R, NR5A2, NRG1, NRG3, OAS1, OAS2, OASL, OPCML, OSCP1, P3H2, PARP10, PARP11, PARP12, PARP14, PARP9, PAX9, PCDH7, PCDHA2, PCDHB11, PCDHGB1, PCDHGB3, PCK1, PDE11A, PDE3A, PDE7A, PDGFC, PDZD2, PHACTR4, PIEZO2, PIK3CD, PIK3R3, PIP5K1A, PIWIL3, PLCH1, PLEKHG3, PLOD2, PLSCR1, PLXDC2, POU2AF3, PPP2R2C, PRODH, PTF1A, PTPRR, PXDC1, PXDN, RAB32, RABGAP1L, RBFOX2, RBFOX3, RBM47, RD3, RGS6, RIGI, RIPPLY3, RNF135, RNF220, RPTOR, RSAD2, RUFY4, SEMA5A, SEPHS2, SESN2, SFXN5, SH2D4A, SH3TC2, SIAH3, SIGLEC6, SLC11A2, SLC17A6, SLC35F1, SLC35G2, SLCO1A2, SMAD1, SMAD9, SMPD3, SORCS2, SP100, SPATS2L, SPG7, SPOCK3, SRGAP3, SSH1, STXBP6, SYT17, TANC2, TAS2R1, TBC1D8, TBXAS1, TCF7, TEAD1, TEX15, TMEM123, TMEM132D, TNFSF10, TNS3, TRAF6, TRIM22, TRPC4, TSPAN31, TTC28, UACA, UBTD1, UGT1A8, UNC5C, USP18, USP43, VSIR, WWOX, XAF1, ZCCHC2, ZCCHC24, ZFPM2, ZNF212, ZNF516, ZNF518B, ZNF727
Column: 41390_2024_3135_MOESM4_ESM.xlsx-data_for_table1_3-Gene

Paper: PMC11343705
